Gene lists read by software from the paper's tables and supplementary files (Rummagene). Names were converted to human gene symbols, whatever the organism studied; row order is not kept.

Genes (2157): AAK1, AASS, ABCA1, ABCA12, ABCA2, ABCA6, ABCA8, ABCB10, ABCB11, ABCB7, ABCC3, ABCD1, ABCD2, ABCF2, ABCG2, ABHD2, ABHD5, ABI1, ABI2, ABL1, ABLIM1, ABLIM3, ABTB2, ACAA1, ACADS, ACADSB, ACD, ACHE, ACO1, ACOT7, ACTN2, ACTN4, ACVR1, ACVR1B, ACYP1, ADAM2, ADAM22, ADAM8, ADAM9, ADAMTS3, ADCY8, ADD3, ADGRA3, ADGRB3, ADGRL2, ADH1A, ADH1B, ADH1C, ADH5, ADH6, ADH7, ADIPOQ, ADK, ADRA1A, ADRB1, ADRB2, AFAP1, AFDN, AFF1, AFM, AGFG2, AGO2, AGPAT2, AGTR1, AGTR2, AK2, AKAP10, AKAP11, AKAP9, AKR1B1, AKR1D1, AKT2, ALCAM, ALDH1A1, ALDH1B1, ALDH3A2, ALDH5A1, ALDH7A1, ALDH9A1, ALG13, ALK, ALX1, AMHR2, AMIGO2, AMOT, ANGEL2, ANGPT1, ANGPT2, ANK2, ANKRD28, ANKRD34C, ANKRD40, ANKRD6, ANKS1A, ANO3, ANP32E, ANXA13, AOAH, AOPEP, AOX1, AP1G2, AP3S2, AP4E1, AP4M1, APBA2, APBA3, APBB1, APBB2, APBB3, APC, APEX2, API5, APLNR, APLP1, APOA1, APOB, APOBEC2, APOC1, APOL1, APOM, AQP2, AQP4, AQP9, ARAP2, ARF6, ARFGAP3, ARFGEF1, ARFRP1, ARHGAP19, ARHGAP35, ARHGAP44, ARHGEF1, ARHGEF15, ARHGEF2, ARHGEF9, ARID1A, ARID4A, ARL3, ARL4D, ASB4, ASB9, ASCL1, ASGR2, ASH2L, ASL, ASNS, ASPA, ASPHD1, ASTN1, ATAD2B, ATF2, ATG12, ATG5, ATM, ATMIN, ATOSB, ATP11A, ATP1B1, ATP1B2, ATP5F1B, ATP5MC2, ATP6V1A, ATP6V1B1, ATP6V1F, ATP8A1, ATP8B3, ATRN, ATRX, ATXN10, ATXN2L, ATXN3, ATXN7L3B, AURKA, AVP, AXIN1, AZGP1, B3GALT4, B4GALT1, B9D1, BAHD1, BAIAP2, BANF1, BAZ1B, BBS9, BCAP29, BCAR3, BCAT1, BCHE, BCKDHB, BCL6, BCR, BDH1, BDKRB1, BDNF, BEAN1, BET1, BFSP1, BHMT, BID, BLMH, BLTP2, BMP2, BMP4, BMP5, BMP6, BMPR2, BPHL, BPY2, BRAF, BRCA1, BRCA2, BRD1, BRDT, BRMS1, BST1, BTBD2, BTF3, BTG3, BTN3A1, BTN3A2, BTN3A3, BUB1, BYSL, C14orf132, C4BPA, C5, C6orf120, C6orf47, C6orf62, C8B, CA4, CA6, CACNA1C, CACNA1E, CACNA1G, CACNB3, CACTIN, CACYBP, CADM1, CALM1, CALML3, CAMK2G, CAMK4, CAMSAP1, CAMSAP2, CAP2, CAPN7, CASK, CASP1, CASP10, CASP3, CASP4, CASP5, CASP9, CASQ2, CAV2, CBARP, CBFA2T3, CCDC181, CCDC22, CCDC28A, CCDC6, CCL11, CCL17, CCL20, CCL25, CCL5, CCN4, CCN6, CCNA2, CCNB1, CCNE2, CCNG2, CCNH, CCPG1, CCR1, CCR2, CCR6, CCR8, CCT6B, CD163, CD180, CD34, CD36, CD40, CD44, CD52, CD72, CD84, CDC123, CDC25C, CDC37, CDC40, CDC42, CDC50B, CDC6, CDC7, CDH1, CDH11, CDH13, CDH15, CDH18, CDH19, CDH5, CDH8, CDHR1, CDK14, CDK17, CDK3, CDK5, CDK7, CDKL1, CDKL5, CDKN1B, CDKN1C, CDKN3, CDS1, CDS2, CEACAM1, CEACAM7, CEBPE, CELA2A, CELSR1, CELSR3, CENPC, CENPF, CEP250, CEP290, CETN3, CFAP410, CFH, CFHR3, CFI, CFLAR, CGGBP1, CGREF1, CHD1, CHD1L, CHEK1, CHGA, CHI3L1, CHL1, CHM, CHMP2B, CHN2, CHPF, CHRD, CHRM3, CHRNA4, CHRNA5, CHST2, CHTOP, CIB2, CILK1, CIT, CKS2, CLBA1, CLCA2, CLCN2, CLCN3, CLDN8, CLEC10A, CLEC11A, CLEC3B, CLIC2, CLIC5, CLINT1, CLIP3, CLSTN3, CLTB, CMKLR2, CNIH3, CNKSR1, CNKSR2, CNOT1, CNOT8, CNOT9, CNR1, COIL, COL10A1, COL13A1, COL17A1, COL18A1, COL19A1, COL1A2, COL4A6, COL5A2, COL6A1, COL6A2, COL9A2, COLGALT2, COMP, COPS2, COPS3, COQ9, COX10, COX20, CPA1, CPA2, CPA3, CPEB3, CPNE1, CPZ, CR1, CR2, CRADD, CRAT, CREBL2, CRELD1, CRH, CRMP1, CROCC, CRTAM, CRTC1, CRYAA, CRYBA1, CRYBB2, CSF2, CSF2RA, CSF2RB, CSHL1, CSN1S1, CSRNP2, CSRP3, CST5, CST7, CSTF1, CSTF2, CTBP1, CTDP1, CTNND2, CTPS1, CTR9, CTRL, CTSF, CTSG, CTSK, CTSO, CTSS, CXCL10, CXCL13, CXCL6, CXCL9, CYB5A, CYB5B, CYB5R1, CYLC2, CYP19A1, CYP1A1, CYP1B1, CYP27A1, CYP2C8, CYP2D6, CYP3A4, CYP3A7, CYP7A1, CYRIA, CYTH2, CZIB, DARS1, DBF4, DCAF1, DCAF7, DCC, DCLK1, DCTD, DDAH1, DDC, DDIT4, DDR2, DDX17, DDX23, DDX3X, DDX49, DDX51, DEFA6, DESI2, DFFA, DGKB, DGKE, DGKG, DGUOK, DHCR24, DHFR, DHODH, DHPS, DHRS12, DHRS7, DHX29, DHX9, DIAPH2, DICER1, DIMT1, DIO1, DIO2, DIP2C, DIS3, DIXDC1, DKC1, DKK3, DLD, DLG1, DLX2, DMAC2L, DMP1, DMXL1, DNAJB12, DNAJB5, DNAJB6, DNAJB9, DNAJC4, DNAJC6, DNAJC9, DNM3, DNPH1, DOC2B, DOCK4, DOK4, DOP1A, DPH2, DPP4, DPT, DPY19L1, DPYD, DPYS, DPYSL4, DR1, DRD3, DRG2, DSCAM, DUSP1, DUSP14, DUSP3, DUSP5, DYNC2LI1, DYNLT3, DYRK2, DZIP1, E2F1, E2F3, E2F4, E2F5, E2F6, EAPP, EBAG9, ECM1, EDA, EDDM3A, EDIL3, EDN3, EDNRB, EDRF1, EEA1, EEF1A2, EEF1E1, EFHD1, EFNA4, EFNA5, EFNB1, EFNB2, EFR3A, EGFR, EGR1, EHBP1, EIF2S1, EIF2S3, EIF3A, EIF3J, EIF4E, EIF4EBP1, EIF4EBP2, ELANE, ELAVL4, ELF1, ELF3, ELK4, ELOA, ELOVL6, ELP1, EML1, EML2, EML3, EMP2, EMX1, EN2, ENDOU, ENO3, ENPP4, ENTPD3, ENTREP2, ENTREP3, EPB41, EPHB2, EPHX1, EPOR, EPS8, EPYC, ERBB2, ERBB4, ERC2, ERCC2, ERCC5, ERCC6, EREG, ERG, ERP44, ESRRG, ESS2, ETFDH, ETV2, ETV6, EWSR1, EXO1, EXOG, EXOSC2, EXOSC8, EXT2, EXTL1, EXTL2, EYA1, EYA4, F10, F13B, F2RL2, F9, FAAH, FABP5, FADD, FADS1, FAF2, FAM13C, FAM161A, FAM169A, FAM171A1, FAM193A, FAM3C, FAM50B, FAM76A, FANCC, FANCL, FARP1, FARP2, FAS, FBLN2, FBP2, FBXL14, FBXO21, FBXO7, FCGBP, FCGR2A, FECH, FEM1C, FEN1, FER, FES, FETUB, FGF1, FGF12, FGF18, FGF5, FGF7, FGF8, FGFBP1, FGFR2, FGL1, FGL2, FHIT, FKBP1A, FLAD1, FLI1, FLRT2, FLT1, FMNL1, FMO5, FMR1, FNBP1L, FNDC3A, FOLH1, FOLR3, FOXA2, FOXD1, FOXE1, FOXF2, FOXG1, FOXO4, FRAT2, FRG1, FRMD4B, FRMPD4, FRY, FSCN2, FSTL1, FUBP1, FUT2, FUT6, FUT8, FXN, FXR1, FXYD1, FYN, FZD9, FZR1, G0S2, G6PC1, GAB1, GABRA6, GABRR1, GAD1, GAD2, GAK, GAL3ST1, GALK2, GALNT10, GALNT18, GALNT3, GALT, GAS1, GAS2, GAS2L1, GAS7, GATA3, GCGR, GCLM, GDF10, GDF11, GDF15, GDI1, GDPD5, GFPT2, GH2, GIGYF2, GIMAP5, GIPR, GJA4, GJB1, GJC1, GLB1L2, GLI1, GLI2, GLI3, GLRA3, GLRB, GLRX3, GLS2, GMPS, GNA11, GNAO1, GNAS, GNAT1, GNB2, GNB5, GNE, GNGT1, GNL1, GNPAT, GNPDA1, GNRH1, GOLGA4, GOSR1, GOSR2, GP2, GPC1, GPD1L, GPER1, GPR161, GPR183, GPR37L1, GPR4, GPR68, GPRC5A, GPRC5B, GPSM2, GPSM3, GPT, GRAMD1B, GRAP, GRAP2, GRIK1, GRIK5, GRIP1, GRK1, GRK3, GRM1, GRM3, GRM5, GRM8, GRP, GSAP, GSK3B, GSPT1, GSR, GSS, GSTM3, GSTM5, GSTT1, GTF2A1, GTF2B, GTF2H1, GTF2H2, GTF2H3, GTF2H4, GTF2IRD2, GTPBP1, GTSE1, GUCY1A1, GYPE, GYS2, GZMA, H1-0, H1-1, H2AC11, H2AC13, H2AC17, H2BC15, H3C11, H4C9, HABP2, HABP4, HADH, HAPLN1, HARS2, HAS2, HCAR3, HCK, HCRTR1, HDC, HDGF, HEG1, HES1, HES2, HEXA, HEXIM1, HFE, HGF, HGFAC, HIPK2, HIRA, HIRIP3, HIVEP1, HK2, HLF, HLTF, HMCES, HMG20B, HMGXB3, HMOX1, HNF1A, HNF1B, HNF4A, HNRNPDL, HNRNPF, HNRNPH2, HNRNPL, HNRNPUL1, HOMER2, HOMER3, HOXA10, HOXA11, HOXA2, HOXA4, HOXA9, HOXB2, HOXB7, HOXC6, HOXD1, HOXD4, HOXD9, HP, HPGD, HPN, HPRT1, HRAS, HS3ST1, HS6ST1, HSD11B1, HSD11B2, HSD17B6, HSD3B1, HSPA12A, HSPA13, HSPA1L, HSPA2, HSPA4L, HSPB2, HSPBP1, HTR1B, HTR2B, HTR2C, HTR4, HYAL1, HYAL3, HYOU1, IBTK, ICA1, ID2, IDS, IFI44L, IFIH1, IFIT1, IFNAR1, IFNB1, IFNG, IFRD2, IFT140, IFT27, IFT38, IGF1, IGFBP1, IGFBP5, IGLL1, IGSF1, IK, IKBKB, IL10RA, IL10RB, IL12B, IL15, IL15RA, IL2, IL33, IL6R, ILRUN, IMPA1, IMPA2, IMPDH1, ING1, ING3, INPP4A, INPP5A, INPP5F, INSIG1, INTS10, INVS, IP6K1, IPO8, IPO9, IQCK, IQSEC3, IRF5, IRF8, ISG15, ITGA2, ITGA4, ITGAE, ITGAV, ITGB3, ITGB4, ITPKA, ITPKB, ITPR3, IVD, JAG1, JAG2, JAKMIP2, JARID2, JMJD1C, JRK, JTB, JUND, KALRN, KAT6A, KAT7, KATNIP, KBTBD2, KCND3, KCNE1, KCNH1, KCNH2, KCNK1, KCNQ2, KCNQ3, KCNS1, KCNS3, KCTD12, KCTD20, KCTD7, KDM6B, KDR, KHK, KHSRP, KIAA1549L, KIF17, KIF1C, KIF23, KIF3A, KIFC3, KITLG, KL, KLF1, KLHL4, KLK7, KLK8, KLRC3, KLRC4, KLRD1, KLRG1, KMO, KMT2A, KNG1, KNOP1, KPNA1, KPNA2, KPNA3, KRT14, KRT20, KRT7, KYNU, LAD1, LAMC1, LAMP2, LAPTM5, LARGE1, LCAT, LDB1, LDB3, LDLR, LDLRAD4, LEFTY2, LEP, LEPR, LEPROT, LFNG, LGALS8, LHB, LHCGR, LHX2, LIF, LIG3, LILRA2, LILRB2, LIN37, LIPC, LIPF, LLGL1, LMAN1, LMNA, LMNB1, LMO1, LMO2, LNPEP, LONP2, LPA, LPCAT4, LRIG2, LRP1, LRP2, LRP4, LRP5, LRP8, LRRC14, LRRN2, LRRN3, LSAMP, LSM5, LSS, LTB, LTBP2, LTBP4, LTN1, LY96, LYL1, LYN, LYPD1, LYPD3, LYST, LYZL6, LZTR1, MAB21L1, MACF1, MAD2L1, MAGEA10, MAGEB1, MAGEB4, MAGI1, MAGOH, MAK16, MALT1, MAMLD1, MAN2A1, MANF, MAOA, MAP1A, MAP1B, MAP2, MAP2K4, MAP2K5, MAP2K7, MAP3K1, MAP3K10, MAP3K13, MAP3K7, MAP3K9, MAP4, MAP4K4, MAPK1, MAPK10, MAPK14, MAPK6, MAPK8IP3, MAPK9, MAPKAPK2, MAPKAPK5, MAPRE2, MAPRE3, MAPT, MAS1, MAST4, MAT2A, MATN1, MATN4, MATR3, MAU2, MAZ, MBP, MCC, MCF2L, MDFI, MDM2, MDM4, ME1, MECOM, MED21, MED8, MEOX1, MEOX2, MEST, METTL18, MFAP5, MFHAS1, MFN1, MGAT1, MGAT2, MGP, MIA2, MICA, MICAL2, MICU1, MINPP1, MKI67, MLANA, MLH1, MLH3, MMP1, MMP17, MMP20, MMP25, MMRN1, MMUT, MNX1, MOBP, MOCS1, MOCS3, MON2, MORC3, MOS, MPHOSPH10, MPHOSPH6, MPHOSPH8, MPHOSPH9, MPL, MPP2, MPPE1, MPV17, MRAS, MRE11, MRPL49, MRPS14, MRPS18B, MRPS27, MRPS31, MRS2, MSH2, MSL3, MSR1, MT4, MTCL1, MTCP1, MTERF1, MTERF4, MTF1, MTF2, MTG1, MTHFD2, MTMR11, MTMR4, MTMR9, MTOR, MTRF1L, MTSS1, MTSS2, MUC7, MVD, MVP, MXI1, MYB, MYBL1, MYC, MYCBP2, MYH10, MYH3, MYL1, MYL3, MYL4, MYL5, MYL7, MYO10, MYO1E, MYO1F, MYRF, MYRIP, MYT1, MYT1L, NAA10, NAALAD2, NAGA, NAPG, NASP, NAT2, NAV3, NBAS, NBEAL2, NBN, NBPF10, NBR1, NCAPH2, NCBP1, NCBP2, NCF2, NCK2, NCOA3, NCOR2, NDC80, NDP, NECAB2, NECAB3, NEFL, NEK4, NELFA, NELL1, NELL2, NENF, NET1, NEU1, NEU3, NEUROG3, NF1, NFASC, NFATC2IP, NFATC3, NFATC4, NFE2, NFIB, NFKBIL1, NFYA, NFYB, NHLH2, NID2, NIPA2, NKG7, NKX2-1, NLGN4Y, NLRP1, NMB, NME5, NMNAT2, NMT1, NOAZFP, NOL7, NOP2, NOS3, NPAS2, NPFF, NPTX1, NPTX2, NPTXR, NPY, NPY1R, NPY2R, NQO1, NR0B1, NR1H4, NR2E3, NR4A3, NR5A2, NRCAM, NRGN, NRTN, NRXN2, NSD2, NSG1, NSL1, NTRK1, NTRK2, NUDT13, NUDT3, NUFIP1, NUP133, NUP153, NUP205, NUP210, NUP42, NUP98, NXPH2, OARD1, OBSL1, OCLN, ODF2, OLFML1, OLFML2B, OLR1, OMD, ONECUT1, OPCML, OR2B6, ORAI2, ORC4, OSBP, OSBPL1A, OSBPL8, OSGIN2, OSMR, OTC, OVGP1, OXSR1, OXT, P2RY14, P2RY6, P4HB, PACS2, PAH, PAIP2B, PAK1, PAK2, PAQR4, PARD3, PARD6B, PARG, PARP3, PARVB, PATZ1, PBX2, PC, PCBP2, PCBP4, PCCA, PCDH1, PCDH8, PCDHB11, PCGF1, PCGF3, PCK2, PCLAF, PCM1, PCNA, PCNT, PCSK7, PCYT1B, PDAP1, PDC, PDCD2, PDE12, PDE1A, PDE4A, PDE4DIP, PDE5A, PDE6C, PDGFA, PDGFRA, PDIA6, PDK3, PDK4, PDLIM4, PDPN, PDX1, PECAM1, PEG10, PEG3, PEPD, PFAS, PFDN4, PFKFB3, PGGT1B, PHACTR2, PHF14, PHIP, PHKA1, PHLDA2, PHYH, PHYHIP, PI3, PIK3C2G, PIK3C3, PIK3R2, PIP, PITRM1, PITX1, PKD2, PKM, PKN2, PKP4, PLA2G4A, PLA2R1, PLAA, PLAAT3, PLAGL1, PLCB4, PLCH1, PLCL1, PLEK, PLEKHB1, PLEKHB2, PLIN2, PLK3, PLOD1, PLP1, PLPP2, PLS1, PLSCR1, PLXNA2, PLXNC1, PMP2, PMPCA, PMS1, PNPLA2, POLA2, POLD3, POLDIP3, POLE3, POLG2, POLR1C, POLR2E, POM121L2, PON1, POP4, POP5, POSTN, POU1F1, POU6F2, PPARG, PPBP, PPEF2, PPFIA1, PPFIA2, PPFIBP1, PPID, PPIP5K1, PPIP5K2, PPL, PPM1A, PPM1D, PPM1F, PPP1R11, PPP1R13B, PPP1R1A, PPP1R2, PPP1R2C, PPP1R37, PPP1R3C, PPP2R2A, PPP2R5C, PPP3R1, PPRC1, PRAME, PRDM2, PRG2, PRICKLE3, PRKAA2, PRKAB1, PRKAB2, PRKAR1B, PRKAR2A, PRKCA, PRKCB, PRKCE, PRKCG, PRKCI, PRKDC, PRKN, PRKRIP1, PRKX, PRM1, PROCR, PRODH, PROM1, PROS1, PRPF19, PRPF3, PRPF31, PRPF40A, PRPS1L1, PRRG1, PRRG2, PRSS12, PRUNE1, PSG11, PSKH1, PSMA1, PSMA7, PSMC3IP, PSMD9, PSME3, PSME4, PSMF1, PTBP3, PTDSS1, PTEN, PTGDS, PTGER1, PTGER3, PTGER4, PTGFR, PTGS2, PTH1R, PTHLH, PTK2, PTK2B, PTP4A3, PTPN11, PTPN22, PTPN3, PTPRB, PTPRD, PTPRG, PTPRM, PTPRN2, PTPRO, PTPRR, PTPRT, PTTG2, PUM2, PWP1, PWP2, PYCR1, PYY, QPRT, QRICH1, R3HCC1L, R3HDM1, R3HDM2, RAB11B, RAB11FIP2, RAB11FIP3, RAB11FIP5, RAB1A, RAB27A, RAB30, RAB35, RAB36, RAB3GAP1, RAB4A, RAB6A, RAB8A, RABGAP1L, RABGGTA, RABL3, RACK1, RAD17, RAD23B, RAD50, RAD51C, RAD52, RAD54L2, RAG1, RALA, RALB, RALGAPB, RAMP1, RANBP6, RAP1GAP, RAP1GDS1, RAP2A, RARB, RARRES1, RARS1, RASGRP1, RASGRP2, RASSF7, RB1, RBBP7, RBFOX2, RBM17, RBM25, RBMS3, RBMX2, RBMXL2, RCC1, RCN2, RCOR1, RDH11, RECK, RECQL, REEP2, REEP5, RELA, RELB, REM1, RER1, RETREG1, REV3L, RFC4, RFC5, RFNG, RFX1, RFX3, RGN, RGP1, RGS10, RHAG, RHBDD3, RHBDL1, RHO, RHOBTB3, RHOQ, RIMS1, RIMS3, RIN1, RIN2, RIOK3, RIOX2, RIPOR2, RIT1, RNASE1, RNASE6, RNASEH2B, RNF115, RNF144A, RNF24, RNFT2, RNMT, ROR2, RORC, RPE65, RPGRIP1L, RPN1, RPP38, RPP40, RPRD2, RPS26, RRAD, RRAGD, RRBP1, RRS1, RS1, RSBN1, RTF1, RUBCN, RUNX1, RUNX1T1, RUVBL2, RWDD2A, RYBP, RYK, S100A12, S100A13, S1PR1, SAA1, SAC3D1, SAFB, SAG, SALL2, SAMM50, SAP30, SAR1A, SASH3, SATB1, SATB2, SBNO2, SCAF11, SCAI, SCCPDH, SCFD1, SCG5, SCGB1D1, SCGB2A2, SCN7A, SCNN1A, SCNN1B, SDC3, SEC22B, SEC23IP, SEC24D, SEC31A, SEC31B, SELENBP1, SEMA3A, SEMA3C, SEMA3D, SEMA3F, SEMA6A, SEMA6C, SERPINA2, SERPINA5, SERPINB3, SERPINB5, SERPINB7, SERPINB8, SERPINH1, SETBP1, SETD3, SEZ6L, SF1, SF3A2, SFMBT1, SFN, SFPQ, SFSWAP, SFTPC, SFXN3, SGCD, SGMS1, SGPL1, SH2B1, SH2D1A, SHANK2, SHOX2, SIAH1, SIGLEC6, SIK3, SIKE1, SIM1, SIM2, SIX1, SKIC3, SKIL, SKP2, SLA, SLBP, SLC10A1, SLC10A3, SLC11A1, SLC12A1, SLC12A4, SLC12A5, SLC15A1, SLC16A1, SLC16A5, SLC16A6, SLC17A4, SLC1A3, SLC23A2, SLC24A1, SLC25A13, SLC25A14, SLC25A40, SLC26A2, SLC27A2, SLC2A1, SLC2A5, SLC33A1, SLC34A1, SLC35D2, SLC36A1, SLC43A1, SLC49A3, SLC4A2, SLC4A4, SLC5A12, SLC5A2, SLC5A3, SLC61A1, SLC7A1, SLC7A2, SLC7A6, SLC7A8, SLC9A3, SLCO1A2, SLCO1B1, SLITRK2, SLITRK3, SLPI, SMAD1, SMAD5, SMAD6, SMARCA1, SMARCC1, SMG1, SMPDL3B, SMURF2, SNAP23, SNAP25, SNAPC1, SNAPC3, SNAPC5, SNCG, SNRK, SNRNP40, SNRPA1, SNRPC, SNRPD1, SNTB1, SNW1, SNX19, SNX27, SOCS2, SOCS3, SOCS5, SOCS6, SOCS7, SOD2, SON, SORBS2, SORBS3, SOS2, SOSTDC1, SOX2, SOX5, SP100, SP2, SPAG1, SPAG9, SPART, SPAST, SPATA31C2, SPOCK1, SPOCK2, SPOCK3, SPTA1, SPTBN1, SQSTM1, SRC, SREBF2, SREK1IP1, SRGAP3, SRI, SRM, SRP72, SRSF8, SSH1, SSR1, SST, SSTR5, SSX2, SSX2IP, ST3GAL1, ST3GAL4, ST6GAL1, ST6GALNAC2, ST8SIA3, ST8SIA4, STAB1, STAG1, STAM, STAR, STARD3, STARD7, STAT5A, STAT5B, STK25, STK3, STK35, STK38, STMN2, STOML1, STRN, STS, STX10, STX11, STX16, STX2, STX6, STXBP3, SULT1C2, SV2B, SWAP70, SYCP1, SYF2, SYT1, TAB1, TAC1, TACR3, TADA2A, TAF1, TAF12, TAF13, TAF5, TAF6L, TAF9, TAGLN2, TANK, TAP1, TAP2, TARBP2, TAT, TBC1D22A, TCAF1, TCF15, TCF4, TCF7, TCHH, TCP11L1, TDRD3, TDRD7, TEAD4, TECPR2, TEF, TEK, TENM4, TERF1, TERF2, TFAP2A, TFDP1, TFE3, TFEC, TFF3, TFPI2, TFRC, TGFB2, TGFB3, TGIF2, TGOLN2, THAP11, THAP12, THAP3, THOC2, THPO, THRB, THUMPD1, TIAL1, TIE1, TIMELESS, TIMM17B, TIMM8A, TIMP4, TIPRL, TJP2, TK1, TLL2, TLR3, TLX2, TM2D1, TM4SF1, TM7SF2, TMEM106C, TMEM115, TMEM131L, TMEM187, TMF1, TMOD1, TMPO, TMPRSS11D, TMT1A, TNC, TNFRSF11A, TNFRSF9, TNFSF10, TNFSF14, TNK1, TNKS, TNNC1, TNNC2, TNNI2, TNNI3, TNNT1, TNNT3, TNP2, TNPO1, TOE1, TOGARAM1, TOM1L1, TOMM20, TOMM34, TONSL, TOP1, TOP2A, TOP2B, TOP3A, TP53, TP53BP1, TP53BP2, TP63, TPD52L1, TPH1, TPM2, TRADD, TRAF1, TRAF3IP2, TRAF3IP3, TRAK1, TRAK2, TRAPPC10, TRAPPC3, TRDMT1, TRHR, TRIB2, TRIM15, TRIM24, TRIM29, TRIM32, TRIM33, TRIM52, TRPC1, TRPC6, TRPM1, TRPV6, TRRAP, TSC1, TSC22D2, TSC22D4, TSFM, TSHR, TSPAN2, TSPAN31, TSPAN4, TSPAN5, TSPAN6, TSPOAP1, TTC28, TTK, TTYH2, TUBB, TUBB2A, TUBGCP4, TULP3, TUT4, TWIST1, TYMS, TYRP1, U2AF2, UAP1, UBA7, UBAC1, UBE2D2, UBE2D3, UBE2E1, UBE2E3, UBE2I, UBE2J1, UBE2V2, UBE3A, UBFD1, UBL3, UBN1, UBR5, UBXN2B, UCHL1, UCHL3, UCP2, UCP3, UGDH, UGP2, UGT2B11, UGT8, UNC13A, UNG, USH2A, USP1, USP10, USP15, USP24, USP4, USP46, USP6, USP6NL, UST, UTP20, UTP25, UTP3, UTY, VAMP1, VAMP4, VAPB, VAV1, VCAN, VEGFB, VEGFC, VILL, VIPR2, VPS35L, VPS4B, VSTM4, WBP1L, WDFY3, WDR13, WDR46, WDR77, WDTC1, WHAMM, WHR1, WIPF1, WIPI2, WNK1, WNT11, WNT4, WNT5A, WWOX, WWP2, XCL1, XK, XPO6, XRCC4, XYLB, YAP1, YJU2, YLPM1, YME1L1, YY1, ZBTB14, ZBTB18, ZBTB33, ZBTB43, ZC3H13, ZC3H14, ZCCHC14, ZDHHC17, ZFHX2, ZFR, ZG16, ZHX2, ZIC2, ZIC3, ZKSCAN1, ZKSCAN4, ZKSCAN7, ZMYM3, ZMYND8, ZNF10, ZNF101, ZNF133, ZNF148, ZNF154, ZNF160, ZNF174, ZNF189, ZNF195, ZNF205, ZNF211, ZNF23, ZNF24, ZNF253, ZNF254, ZNF263, ZNF267, ZNF273, ZNF282, ZNF318, ZNF33B, ZNF345, ZNF354A, ZNF37A, ZNF391, ZNF41, ZNF410, ZNF43, ZNF45, ZNF460, ZNF467, ZNF500, ZNF516, ZNF623, ZNF710, ZNF711, ZNF81, ZNF84, ZNF91, ZNF92, ZPBP, ZZEF1
Column: 1471-2105-12-296-S2.XLS-Tumor_difnet-Gene1
Caption: and the normal (control) network, Cnet, with 8930 interactions. We inferred tumor difnet with **2**  Additional file 2All the inferred differential and common networks. All the inferred interactions of difnets and common network in tab-delimited format. (.xls) with MI edge weight and rank information  Click here for file

Genes (1777): AAK1, AANAT, AASDHPPT, AASS, ABAT, ABCA2, ABCB1, ABCC9, ABCF2, ABI2, ABR, ACACB, ACAN, ACD, ACHE, ACLY, ACRV1, ACSM3, ACTB, ACTR2, ADAM10, ADAM12, ADAM17, ADAM2, ADAM21, ADAM9, ADAMDEC1, ADAMTSL2, ADCYAP1, ADGRB1, ADGRB2, ADGRG6, ADH1A, ADIPOQ, ADNP2, ADORA1, ADORA2B, ADRA1A, ADRA1D, AFAP1, AFF2, AGAP2, AGFG2, AGGF1, AGTPBP1, AGTR2, AHCTF1, AHCYL1, AHSA1, AIM2, AIMP2, AK1, AK2, AKAP11, AKAP13, AKAP3, AKAP4, AKR1A1, AKR7A2, AKT2, ALAS2, ALDH1B1, ALDH6A1, ALG8, ALK, ALOX12B, ALOX5, ALPI, AMD1, AMELX, ANGEL2, ANKRD17, ANKRD26, ANKRD34C, ANKRD46, ANKRD6, ANP32A, ANP32E, ANXA3, AP1B1, AP3S1, APBA2, APC, APOB, APOBEC2, APOBEC3B, APOD, APOL1, APOM, APPBP2, APRT, AQP2, AQP7, AQP9, AR, ARC, ARCN1, ARF3, ARFGEF2, ARFIP1, ARFIP2, ARFRP1, ARHGAP6, ARHGEF11, ARHGEF17, ARID3A, ARID5B, ARK2N, ARL1, ART3, ARVCF, ASB4, ASCL1, ASF1A, ASIC1, ASPHD1, ATAD2B, ATF3, ATF6, ATF7, ATG12, ATOSB, ATP10A, ATP11A, ATP13A3, ATP2B1, ATP2B2, ATP5F1D, ATP5MF, ATP6AP1, ATP6V0A1, ATP6V0B, ATP6V1G2, ATP8A2, ATP8B3, ATP9A, ATRX, ATXN2L, ATXN3, ATXN7L3B, AURKA, AVPR1A, AZGP1, AZIN1, B2M, B3GALNT1, B3GAT2, B4GALT1, BAD, BAG5, BAG6, BAK1, BAZ2A, BCKDHB, BCL11A, BCL2, BCL2A1, BCL2L11, BCL3, BCL6, BCL9, BCR, BDKRB1, BFSP2, BGN, BHMT, BICRAL, BID, BIRC3, BLK, BMP2, BMP6, BMPR2, BMS1, BMX, BNIP1, BPTF, BPY2, BRAF, BRD1, BRD3, BRD8, BRMS1, BRS3, BSG, BSN, BTF3, BTG2, BTG3, BTN3A1, BUB1B, C14orf132, C1QB, C1QBP, C6, C6orf47, C8B, CA1, CA3, CA5B, CACNA1C, CACNA1G, CACNA1S, CACNB1, CACNB2, CACNB4, CADM3, CALCA, CAMK2A, CAMK2G, CAMK4, CAMLG, CAMSAP1, CAPN2, CAPN9, CARD8, CASC3, CASK, CASP4, CASP8, CASQ2, CASR, CBARP, CBFB, CBX2, CCDC88C, CCHCR1, CCIN, CCKBR, CCN2, CCNA1, CCND2, CCNF, CCNG2, CCR2, CCR5, CCR6, CCT4, CCT6A, CCT7, CD164, CD1A, CD2, CD300C, CD33, CD4, CD40, CD47, CD6, CD70, CD79A, CD80, CD86, CD93, CDC14B, CDC25A, CDC42EP3, CDH12, CDH13, CDH17, CDH8, CDK1, CDK11A, CDK13, CDK17, CDK3, CDKN2B, CDR2L, CDS1, CDV3, CDX2, CEACAM1, CEACAM8, CEBPE, CEBPZ, CELF1, CELSR2, CEMIP, CENPC, CENPE, CEP135, CEP162, CEP164, CEP68, CETN1, CFD, CFHR4, CFLAR, CFTR, CHAF1A, CHAF1B, CHI3L2, CHM, CHMP1A, CHRNA6, CHST10, CHST7, CIC, CKAP5, CLDN3, CLEC11A, CLEC2B, CLK1, CLNS1A, CLTA, CLTCL1, CMA1, CNGA1, CNIH1, CNKSR2, CNNM2, CNOT2, CNOT8, CNOT9, CNP, COBL, COG7, COL11A2, COL14A1, COL17A1, COL1A1, COL5A2, COL6A1, COMP, COPE, COPS2, COPS3, COQ2, COX6B1, COX7B, CPB1, CPNE3, CR1, CRABP1, CRADD, CREB5, CREM, CRHR1, CRHR2, CRYAA, CRYAB, CRYBB3, CRYBG3, CRYGD, CS, CSE1L, CSF1, CSF2, CSF2RA, CSF3, CSF3R, CSHL1, CSNK1A1, CSNK1D, CSNK2A1, CSNK2A2, CSRP1, CTDNEP1, CTDSPL, CTIF, CTNNA1, CTNNA2, CTNND2, CTRC, CTRL, CTSG, CTSL, CTSW, CTSZ, CUL3, CUL4A, CX3CL1, CXCL12, CXCL3, CXCL6, CXCR2, CXCR5, CYB5A, CYFIP1, CYLC2, CYP11B2, CYP19A1, CYP21A2, CYP27A1, CYP2A7, CYP2C18, CYP2C9, CYP2E1, CYP3A4, CYP4F12, CYP51A1, CYTH2, DAO, DAZL, DCAF7, DCTD, DCTN2, DDB1, DDT, DDX1, DDX21, DDX28, DDX39A, DDX3Y, DEPDC5, DES, DGKD, DGKG, DHCR24, DHRS2, DHRS3, DHX16, DIAPH2, DIO3, DLEC1, DLGAP2, DLGAP5, DLX5, DMD, DNA2, DNAJA3, DNM3, DOC2A, DOCK2, DOHH, DOK1, DOK4, DOK5, DOLK, DOT1L, DPEP1, DPY19L4, DRD1, DRD4, DSG1, DSG3, DSTN, DSTYK, DTX4, DUSP1, DUSP11, DUSP14, DUSP3, DUSP8, DUSP9, DUX1, DYNC1I1, DYRK1A, E2F4, EBNA1BP2, EDA, EDNRB, EEF2, EFNA3, EFNA5, EFR3B, EIF2AK1, EIF2B4, EIF2S3, EIF3D, EIF4B, EIF4EBP1, EIF4G1, EIF4G3, EIF6, ELAC2, ELAVL2, ELAVL3, ELL, ELL2, ELN, ELOVL5, EMG1, EMP1, EMX1, EN2, ENSA, EP300, EPB41L1, EPB42, EPHA4, EPHB2, EPHX2, EPOR, EPPIN, EPRS1, EPYC, ERAL1, ERBB2, ERBB3, ERC1, ERCC1, ERCC2, ERCC3, ERCC4, ERCC5, ERCC6, EREG, ERGIC3, ERH, ERLIN1, ESR1, ESRRB, ETF1, ETS2, EXOG, EXOSC7, EXTL1, EYA3, F2RL1, F2RL2, F3, FABP2, FADS1, FAM131A, FAM149B1, FAM161A, FAM168B, FAM171A1, FAM50A, FAM8A1, FAP, FARP1, FAS, FASLG, FASTK, FAT2, FBL, FBLN2, FBXL7, FBXO7, FCER2, FCGR2A, FDX1, FER, FES, FGF1, FGF12, FGF18, FGF2, FGF7, FGF8, FGF9, FGFR1, FGFR2, FGL1, FGL2, FIBP, FLG, FLOT1, FLT1, FLT4, FMO1, FMO3, FMO4, FNBP1, FNBP1L, FNBP4, FNTB, FOLR3, FOSL1, FOXA1, FOXA2, FOXD1, FOXI1, FOXN3, FOXO4, FPR2, FSCN2, FSHB, FSHR, FST, FUCA1, FUT3, FUT5, FUT9, FXYD2, FZR1, G3BP1, GAB1, GABARAPL1, GABRA2, GABRA5, GABRA6, GAD2, GADD45A, GAPDH, GATAD1, GATC, GBA1, GBX2, GDE1, GDF10, GFAP, GFPT2, GGH, GIMAP5, GINS1, GIT2, GJA8, GJC2, GLOD4, GLP1R, GLS2, GLT8D1, GML, GNA11, GNA13, GNAI2, GNAO1, GNAT1, GNAT2, GNG7, GNPAT, GNRHR, GNS, GOLGA3, GOLGA4, GORASP1, GORASP2, GOSR1, GOT2, GPLD1, GPNMB, GPR107, GPR135, GPR15, GPR162, GPR3, GPR31, GPR37L1, GPX3, GRAP, GREM1, GRIA1, GRIK1, GRIK2, GRIN1, GRIN2C, GRM1, GRM3, GRM5, GRM7, GSK3A, GSTA2, GSTA4, GSTZ1, GTF2A1, GTF2F1, GTF2H2, GUCA1A, GUCA2A, GUCY2F, GUK1, GYPB, GYPE, GZMH, H1-0, H1-5, H1-6, H2BC14, H2BC15, H3-3B, HAAO, HABP2, HADH, HAS2, HAT1, HAUS7, HCRTR2, HDAC1, HDAC3, HDLBP, HERC4, HES2, HIP1, HIRIP3, HLA-DOA, HLA-DPB1, HLA-E, HLA-G, HLF, HMG20B, HMGA2, HMGB2, HMGN2, HMGN4, HMHB1, HMMR, HMX1, HNF1B, HNF4G, HNRNPD, HNRNPH1, HNRNPH2, HNRNPUL1, HOXA1, HOXA4, HOXB6, HOXB7, HOXC6, HOXD10, HOXD4, HOXD9, HPCA, HPN, HR, HS6ST1, HSD17B3, HSD3B2, HSF1, HSP90AB1, HSPA4, HSPA6, HSPA8, HSPA9, HSPB2, HSPB3, HTR2A, HTR4, HTR6, HTRA1, HYAL2, IAPP, IARS1, IARS2, ICAM3, ICAM5, ICE1, IDS, IDUA, IFI6, IFITM1, IFNA1, IFNG, IFNW1, IFRD1, IFT27, IGBP1, IGF2R, IGFBP1, IGFBP2, IGFBP5, IGFBP7, IK, IL10, IL13, IL13RA2, IL15RA, IL18, IL1B, IL1R2, IL1RN, IL23A, IL27RA, IL33R, IL5RA, IL7, IL9R, ILF3, IMMT, IMP4, IMPDH1, IMPDH2, INHBB, INPP4A, INSIG1, INSL3, IRAK1, IRF2BP1, ISG20L2, ISLR, ITGA1, ITGA4, ITGA8, ITGA9, ITGAL, ITGAV, ITGB3, ITGB3BP, ITIH2, ITIH3, ITIH4, ITK, ITPKB, ITPKC, ITSN1, ITSN2, IZUMO4, JAK2, JAKMIP1, JAKMIP2, JMJD6, JPH3, JUND, KBTBD2, KCNA1, KCNC4, KCND2, KCNF1, KCNH1, KCNJ2, KCNJ9, KCNK3, KCNQ2, KCNS1, KCTD20, KCTD7, KDM3A, KDM5C, KDSR, KHSRP, KIAA0232, KIAA0930, KIAA1549L, KIF14, KIF1C, KIF3C, KIF5A, KIT, KITLG, KLF10, KLHL25, KLHL35, KLHL4, KLK2, KLK3, KLK6, KLK8, KNG1, KRIT1, KRT17, KRT33B, KRT76, KRT85, KRT86, KRTAP5-9, KSR1, KXD1, KYNU, LAD1, LAGE3, LAMA1, LAMB2, LAMP2, LAMP3, LARP4B, LCK, LCMT2, LDHA, LDHB, LEP, LGALS9, LGMN, LHB, LHCGR, LHX1, LIF, LIG3, LILRB5, LIMK2, LIPF, LLGL1, LLGL2, LMF2, LPAR1, LPL, LPP, LRIG2, LRP2, LRP8, LRPAP1, LRRC8B, LSM12, LSM3, LSM4, LSM5, LSR, LST1, LTN1, LY6H, LYSET, LYZL6, MAFF, MAGEA12, MAGEA4, MAGEB3, MAGI1, MAL, MAN1A2, MAN2A2, MAOA, MAP1LC3B, MAP2K2, MAPK14, MAPK7, MAPK8, MAPKAPK2, MAPT, MARCKS, MARCO, MAS1, MATR3, MAZ, MBD3, MCF2, MCM3AP, MDC1, MDFI, MDH1, MDM2, MECP2, MED12, MEF2A, MEIS2, MELK, MEP1B, MET, METAP1, METTL1, MGAT1, MGP, MIA2, MICU2, MINPP1, MKI67, MKRN3, MLANA, MLC1, MLEC, MLF1, MLLT3, MMP20, MMRN1, MMUT, MOB4, MORC3, MPP2, MPP3, MPRIP, MR1, MRPL12, MRPL28, MRPL40, MRPL49, MRPS12, MS4A1, MSC, MSH2, MSH3, MSI1, MSX1, MT4, MTA1, MTAP, MTG1, MTSS1, MUC1, MUC5AC, MUC5B, MUC6, MUSK, MVD, MVK, MXD1, MXI1, MYB, MYBPH, MYCBP, MYCBP2, MYCN, MYDGF, MYH2, MYH8, MYH9, MYL1, MYL6B, MYO7A, MYO9B, MYOC, MYOF, MYOG, MYOZ3, MYRIP, N4BP2L2, NAA10, NAALAD2, NAE1, NAIP, NALF2, NAMPT, NAP1L1, NAP1L3, NBL1, NBN, NBPF10, NCAM1, NCAPD3, NCF2, NCK1, NCKAP1, NCKIPSD, NCR1, NDRG2, NDUFAB1, NDUFB7, NEDD4L, NEFL, NEFM, NEK7, NENF, NEU3, NEUROD2, NF1, NF2, NFAT5, NFATC2IP, NFATC4, NFE2L1, NFE2L2, NFIA, NFIB, NFKB1, NFKB2, NFRKB, NFYB, NFYC, NGDN, NGFR, NHLH2, NKG7, NKTR, NKX2-2, NKX3-1, NME3, NME5, NMNAT2, NMT1, NOAZFP, NOL4, NOL7, NOS1, NOS1AP, NOS2, NOTCH2, NOTCH4, NPC2, NPFF, NPM3, NPPA, NR0B2, NR1D2, NR1H4, NR2C2, NR2E3, NR2F2, NR4A1, NRCAM, NRDC, NRF1, NRGN, NRL, NRP2, NSFL1C, NTF3, NTRK2, NTRK3, NUDC, NUMA1, NUP133, NUP88, OAS1, OAS2, OASL, OBSL1, OCEL1, OCLN, OCM2, ODC1, OGG1, OLFML2B, OPCML, OPRD1, OR2B6, OSMR, OVOL1, OXA1L, P2RX1, P2RX3, P2RY1, P2RY2, P4HB, PA2G4, PABPC1, PAICS, PAIP2B, PAK1, PAK3, PAM, PAPPA2, PAPSS2, PAQR4, PAX1, PAX8, PBX1, PCBD1, PCBP1, PCBP2, PCBP3, PCBP4, PCDHGA12, PCDHGB4, PCM1, PCMT1, PCNT, PCSK5, PDCD11, PDCD2, PDE10A, PDE1B, PDE1C, PDE2A, PDE4A, PDGFRA, PDHA2, PDIA6, PDLIM1, PDPK1, PDPN, PDS5A, PDX1, PEBP1, PENK, PEX2, PEX3, PFKFB2, PGF, PGR, PHB2, PHF2, PHKB, PI15, PI3, PIAS2, PICALM, PICK1, PIEZO1, PIGC, PIGF, PIGH, PIGK, PIK3CD, PIK3R1, PIM2, PIP4K2A, PITPNA, PITPNM1, PITX2, PIWIL1, PJA2, PKD1, PKMYT1, PLA2G6, PLA2R1, PLCG2, PLCH1, PLCL1, PLD2, PLEKHG3, PLPP3, PLPPR4, PLXNA2, PML, PNMA2, PNOC, POFUT1, POLD2, POLD4, POLE, POLR1C, POLR2A, POLR2E, POLR2G, POLR2I, POLR2J, POM121L2, PON3, POP1, POU2F2, POU3F4, POU6F1, PPARD, PPFIA1, PPFIA3, PPFIA4, PPFIBP2, PPM1A, PPP1CB, PPP1CC, PPP1R11, PPP1R16B, PPP1R37, PPP1R3A, PPP2R1B, PPP2R2B, PPP2R5C, PPP3R1, PPP5C, PPP6C, PPRC1, PRAMEF12, PRB1, PRELID3A, PRG2, PRKAA2, PRKAB2, PRKACA, PRKAR2A, PRKCA, PRKCB, PRKCE, PRKCQ, PRKD2, PRKDC, PRKG1, PRKRA, PRODH2, PROZ, PRPF40A, PRPS2, PRPSAP1, PRRC1, PRRX1, PRSS12, PRSS3, PRUNE1, PSD, PSEN1, PSG11, PSMA2, PSMA4, PSMB2, PSMB8, PSMC3, PSMC4, PSMD11, PSMD2, PSMD6, PSMD8, PTAFR, PTGDR2, PTGDS, PTGER3, PTGES, PTGIR, PTPN11, PTPN21, PTPRA, PTPRD, PTPRF, PTPRJ, PTPRS, PTX3, PUM1, PUM2, PVALB, PVR, PXDN, PYGM, PYGO1, PYROXD1, PYY, PZP, QPRT, R3HDM2, RAB1A, RAB33A, RAB35, RAB3GAP1, RAB40AL, RABGAP1, RABGAP1L, RABGGTA, RABIF, RACK1, RAD23A, RAD50, RAD51, RAD52, RAD54L, RALB, RALBP1, RALGAPA1, RALGPS1, RAMP2, RANBP2, RANBP3, RAP1GAP, RAPGEF4, RAPGEF5, RARG, RARRES1, RASA2, RASGRF1, RASGRP2, RASSF8, RB1, RBFOX2, RBM25, RBM39, RBM42, RBM5, RBM6, RBPMS, RDH11, RECK, RELA, REN, RER1, RET, RFC1, RFK, RFNG, RFX2, RGR, RGS12, RGS20, RGS7, RHBDF1, RHEB, RHO, RHOA, RIN1, RIPK1, RND2, RNF103, RNF113A, RNF14, RNF19B, RNH1, ROM1, RORB, ROS1, RPA3, RPL11, RPL18, RPL23, RPL23A, RPL3, RPL36AL, RPL39, RPLP0, RPLP1, RPP40, RPRD2, RPS15A, RPS2, RPS6KA2, RPS6KB2, RPS8, RRBP1, RRH, RRP1B, RRP8, RSL1D1, RSRC2, RSU1, RTN4, RUFY3, RUNX1T1, RUSC2, RWDD3, RXRB, RYR3, S100B, S100G, SAA4, SAC3D1, SAFB, SAG, SALL2, SARDH, SART3, SAT1, SCAI, SCAMP5, SCCPDH, SCNN1G, SCYL3, SDHB, SDHD, SEC22B, SEC31B, SEC61A1, SECISBP2L, SELP, SEMA4D, SEMA4F, SEMA6C, SEMA7A, SERBP1, SERINC5, SERPINA7, SERPINB10, SERPINB5, SERPINF2, SF1, SF3A2, SF3A3, SFPQ, SFSWAP, SFTPD, SH2B3, SH2D2A, SH3BGR, SH3BP1, SH3BP2, SHC3, SIGLEC7, SIK3, SIPA1L1, SIRPA, SIT1, SIX6, SKAP1, SKAP2, SKI, SKIC2, SKIC3, SKIL, SKP2, SLA, SLC10A1, SLC12A4, SLC15A1, SLC16A5, SLC19A2, SLC1A3, SLC1A4, SLC1A5, SLC22A1, SLC22A14, SLC22A6, SLC25A13, SLC25A42, SLC25A6, SLC30A4, SLC34A1, SLC35A2, SLC36A1, SLC38A10, SLC38A6, SLC43A1, SLC4A2, SLC61A1, SLC67A1, SLC6A1, SLC6A7, SLIT1, SLITRK3, SLN, SMAD3, SMARCA5, SMARCC2, SMARCD1, SMARCD2, SMARCD3, SMCP, SMOX, SMPD1, SMYD5, SNAI2, SNAP23, SNAP25, SNCG, SNPH, SNRNP70, SNRPA, SNTB1, SNU13, SNX19, SNX2, SNX29, SOAT2, SOCS3, SORT1, SOS1, SOSTDC1, SOX3, SOX9, SP2, SPATA2L, SPC25, SPINK2, SPINK5, SPINT1, SPINT2, SPTB, SPTBN1, SQSTM1, SRF, SRGN, SRM, SRP19, SRP54, SRPRA, SRRD, SRSF11, SRSF2, SRSF3, SRSF4, SRSF6, SRSF8, SRSF9, SSR1, SSTR5, SSX3, ST13, ST18, ST7, STAC, STAMBP, STAR, STAT1, STAT2, STAT5B, STATH, STK17B, STK38, STMN2, STRN, STX12, STX16, STX2, STX8, SUCO, SUGP2, SULT4A1, SVEP1, SVIL, SYDE1, SYF2, SYK, SYN1, SYN2, SYNCRIP, SYNGR2, SYP, SYPL1, SZRD1, TADA3, TAF1, TAF4B, TAF5L, TAL1, TARBP2, TARS1, TBC1D1, TBC1D30, TBC1D5, TBCA, TBCD, TBKBP1, TBX2, TBX5, TBXT, TCEAL1, TCF15, TCF20, TCF21, TCN1, TEK, TENT4A, TERF2, TFDP2, TFPI, TGFB2, TGFB3, TGFBR2, TGM3, TGOLN2, THAP12, THBS1, THBS2, THPO, THRA, THSD7A, THUMPD1, TIMM17B, TIMP1, TIPRL, TJP2, TK1, TLE3, TLK1, TLL2, TLR6, TLX1, TM9SF4, TMEM106C, TMEM131, TMEM8B, TMF1, TMPO, TMPRSS2, TMPRSS6, TMT1A, TNC, TNFAIP1, TNFAIP6, TNFRSF10C, TNFRSF1B, TNFRSF25, TNFSF10, TNIK, TNK1, TNKS, TNNT3, TNPO3, TOE1, TOM1L2, TONSL, TOP2A, TOP3A, TOP6BL, TP53BP1, TPM1, TPPP, TRA2A, TRA2B, TRAF1, TRAF3IP3, TRAFD1, TRANK1, TRAPPC12, TRAPPC6A, TRAPPC8, TREH, TRHR, TRIL, TRIM10, TRIM16, TRIM23, TRIM28, TRIP13, TRMT1, TRMU, TRPA1, TRPC3, TRPM2, TSC2, TSC22D1, TSFM, TSG101, TSHR, TSPYL2, TTK, TTLL4, TTR, TTYH2, TUB, TUBA4A, TUBB, TWIST1, TXN2, TXNL4A, UBAC1, UBE2D2, UBE2D3, UBE2I, UBE2K, UBE2N, UBE3A, UBQLN2, UCKL1, UCP3, UGP2, UGT2B11, UGT2B17, UGT2B7, ULK1, ULK2, UNC13B, UNC50, UNC5C, UNC93A, UPK1A, UQCRC2, URI1, UROD, USP1, USP12, USP2, USP24, USP33, USP4, USP6, USP6NL, USP7, USP8, USP9X, UTP14C, UTP3, VAC14, VAMP3, VAMP7, VAPB, VAT1, VAV1, VDAC3, VDR, VENTX, VEZF1, VGLL4, VPS26A, VPS39, VPS41, VSIG4, VWF, WASF2, WASHC4, WDR13, WDR45, WFDC8, WNT8B, WSB1, WT1, WTAP, WWP2, XBP1, XCL1, XIAP, XPNPEP1, XPO7, XRCC5, XRCC6, YAF2, YAP1, YBX1, YLPM1, YWHAE, YWHAH, YY1, ZBTB16, ZBTB18, ZBTB40, ZC3H14, ZEB1, ZFP69B, ZFR, ZHX2, ZIC1, ZIC2, ZNF134, ZNF148, ZNF169, ZNF175, ZNF208, ZNF217, ZNF230, ZNF24, ZNF266, ZNF35, ZNF37A, ZNF428, ZNF44, ZNF451, ZNF467, ZNF473, ZNF507, ZNF593, ZNF609, ZNF688, ZNF92, ZNHIT3, ZNRD2, ZSCAN12
Column: 1471-2105-12-296-S2.XLS-Tumor_difnet-Gene2

Paper: PMC3156794 (part 1 of 3)
